Paper: PMC10874189
Source: Rummagene, which extracts columns of genes from supplementary tables. Genes are given as human symbols even where the study used another organism, and not in the table's order.

Column: jir-17-1021.nxml-Table_3-Protein
Genes (8): CD5, TNFSF12, CCL23, CX3CL1, CD6, LIFR, TNFSF10, NTF3
